Paper: PMC11106261
Source: Rummagene, which extracts columns of genes from supplementary tables. Genes are given as human symbols even where the study used another organism, and not in the table's order.

Column: 41419_2024_6740_MOESM2_ESM.docx-0-Unnamed_0
Genes (14): CHD5, MCM2, GDAP1, TRIAP1, NUCKS1, YY1, OGT, CDC45, GAPDH, USP7, MAP1LC3B, AURKA, CLK1, PCIF1
